Paper: PMC4281473
Source: Rummagene, which extracts columns of genes from supplementary tables. Genes are given as human symbols even where the study used another organism, and not in the table's order.

Column: CIN2014-419743.nxml--Number
Caption: bound of the data extraction. The interval of the features values is presented in **Table 4**  The proposed feature interval of the sixteen condition classesC1C2C3C4C5C6C7C8C9C10C11C12C13C14C15C16
Genes (10): C12orf57, C2, C3, C4A, C5, C6, C7, C9, PLAC8, SUPT20H
